Paper: PMC11009227
Source: Rummagene, which extracts columns of genes from supplementary tables. Genes are given as human symbols even where the study used another organism, and not in the table's order.

Column: 41398_2024_2896_MOESM5_ESM.xlsx-ACC-Feature
Genes (525): PAPLN, NCOR2, HOXC11, ACSF2, SPATA2, CDH22, KLHL2, LOXL3, TIPE3, DYNC1H1, CYB5R3, TBR1, TMCC1, ZIC1, PCDHA8, EPAS1, NRXN2, CFAP410, EDC4, BTD, KDM2B, RAD54B, HHEX, IL17RC, PLLP, AP3B2, APP, LXN, PHLPP1, SKI, SLC9D1, CRIPTO, CORO2B, SHISA3, TFEB, GOPC, GPR17, BBX, PCDHA6, ZCCHC24, HIP1R, PRDM9, YEATS2, ARHGAP27, SPMAP1, SSU72, DUSP10, TMEM232, CTBP1, ENPEP, HAGHL, SOX7, LRCH1, FMNL2, GORASP2, FOXL1, ZC3H12D, SH2D2A, MECOM, NEK11, YPEL2, ZNF331, SACK1A, ALOX5, INS-IGF2, PDXK, CCDC127, CFAP100, NXN, GAK, H3C6, SYNGR1, DIP2B, PDE4D, CNFN, RBPJ, TRPC3, RBM46, SATB1, BAG3, SHPK, TBX15, FOXK1, PGLYRP1, ITPKB, SMURF1, KLK7, ADAMTS8, KCNG1, ANK3, GJB2, DHX38, CASZ1, DDR1, BHMT2, COX7C, TCIM, HDAC3, WNK1, PCDHA9, TBX5, ZNF668, PADI2, CD248, LMAN2, TAFA5, ZNF486, PCDHA4, PRRT3, CACNA1H, SLC5A11, IGF2, PIGG, AGAP1, FRMD4B, GNMT, PON3, FAM53B, GRIK4, PLAGL1, SEPTIN7, DIP2C, KLHDC8A, SMAD3, BNC1, CD9, MAML2, RPL12, SPATS1, RAB34, CACNA2D4, ATG16L1, AXIN2, SLC12A8, MT1A, CDH12, DDAH2, TREM1, TMEM278, LHX2, PHF19, SLC22A23, CLMB, SLFN12, BOP1, RNH1, PLEKHH1, EGR2, EPHX3, DPYSL2, GRHL2, POPDC3, MAP7D1, HDAC4, TMEFF2, GAS2, EEF2, OPALIN, MYRF, OTOP1, DENND4A, YPEL4, FXYD1, ACP5, CCDC93, RGMA, RXRG, ARRDC4, AKAP10, COBL, NSD2, ATAD2B, RAPGEF6, PARP14, LMF1, MFAP4, PRR23E, SOX10, SMAD6, ATP8A1, PAX6, WDR90, ADARB2, NFIX, NAP1L4, EEIG1, HIPK2, EMG1, HTRA4, APC2, SOX8, TSC2, FBXL18, PACS2, TUBGCP2, CA13, GAB1, INTS1, PALM2AKAP2, BPIFB1, ACTL6A, CTRB1, AURKC, ABLIM1, MAPK8IP1, HDAC11, TFAP2E, RYBP, NNAT, PDE7B, MAG, MAB21L1, LRRC2, RHCG, TTC17, FA2H, MVB12B, AOPEP, TLN2, MICAL3, TAOK3, PGAM2, TJAP1, ITPK1, PLPP3, MGRN1, FASTKD4, FHL3, PRRC2A, TRAPPC9, SEC16A, CDC42BPB, PCDHGA4, TNFRSF18, MTCL2, CIDEB, LRRTM2, TRIM26, RASL12, LTB4R, KCP, SKAP1, VCAN, RASA3, SEPTIN9, WDR46, LHX9, ERMN, TMEM176A, TACSTD2, CYP24A1, CAPZB, PTPRS, CTNNA1, CARS1, PHLDB1, EIF4E, SIGLEC15, PINLYP, LLGL1, CNP, SPATC1L, IGFBP5, FAM90A1, ADAMTS4, PPP1R16B, LRPAP1, ZNF219, CAMKK2, LMTK1, SOWAHB, NHSL1, ARSB, VAX1, SCD5, RBPJL, CNDP1, NKX2-4, PLXNB1, MAJIN, MMP14, KLHL32, PIP4K2A, CRIP3, SYNJ2, TRIM2, PCDHA5, ELAPOR2, DRAXIN, CDH19, RNF220, MROH6, AUTS2, DSCAML1, MAP4K4, SDC3, CFAP44, SEZ6, COL9A3, EXOC3L4, NR2E1, NECTIN1, ARHGAP23, JPH2, DDX55, PPFIBP2, HSF4, CLMN, C21orf58, DHX34, BCAS1, PANX2, SGCE, GABRA5, DBNDD1, CHST9, SERPINB5, CLCN2, DOT1L, STAB1, TAPT1, SPNS2, VWDE, KDM3B, SPPL2B, CD36, BMP7, CEP72, QKI, LMX1B, LDLRAD4, DLG1, ATP11A, MAN2A2, NCKAP1, NUMA1, DMGDH, BCAR1, SGPP2, ATP6V0A1, BAG6, MATN4, RREB1, ZNF682, BCL11A, CHRNA3, ZMYM2, ZNF407, MEIS1, HLA-G, ZNF827, EBF4, DPP9, WNT3A, PRKCI, TTYH2, FEZ1, PEG10, LOX, SLC27A3, CLCN6, CHSY1, JAM3, GABBR1, BIN1, ELL2, SLC35G2, ZIC4, ERBB3, ST18, SLC4A8, HSPA12B, LASP1, WNT3, RCC1L, FBRSL1, ABCA2, RAPGEF5, KIF13A, PDE8A, DOCK10, GNAO1, RARG, LDHC, COL4A1, MOBP, NAV2, CNOT7, ATOH8, PRDM1, POLR2F, SNX9, PACRG, GRIA1, DOLPP1, MBP, INF2, RPRM, ACOT2, RTN4, TACR2, ZNRF3, URGCP-MRPS24, TPPP, PRH1, MOG, PTK2B, PRSS21, ZNF727, CAAP1, ALDH1A3, PAX5, VPS37A, HSPA1L, UBE4B, CLEC2L, RSF1, MYO9B, TLX1, GNAS, NR2F1, CEBPZOS, TCF7, CNTN2, MKRN3, EML4, CACHD1, APBB1, SLAIN1, SCHIP1, SPON2, TCF25, TRIM31, DNAAF9, TMEM51, SLC2A5, NUDT12, SLC13A3, NBL1, SIK3, SLC6A12, MYO1C, CDC14B, FMN1, FBXO2, CTTNBP2, BTNL2, TP53I3, NUP214, CHAD, FGFR2, CD81, LMO3, BRCA1, PRDM15, GNA12, S100A10, FCHSD2, CUX2, PSD3, ZBTB45, GDF6, TMEM139, DCTN1, ZNF264, SPATA13, NFASC, PACSIN2, CMTM2, SLC6A19, RIIAD1, FBF1, TIGD5, CHRNE, EHMT2, DAB2IP, LGALS1, MAN2A1, CCK, RNF130, DXO, AKR7L, SIM2, PRDM13, URB1, EDIL3, HACL1, NRG2, MTTP, LTB4R2, TCF21, PTK2, HUNK, SPTLC2, ALDH7A1, RPL13A, RNPEP, DLX2, ETS1, ACTG1, SYNPO, SPON1, VOPP1, ARPC1B, SEMA6A, FUT8, TACC1, JAG1, SLIRP, SEMA4D, BOK, CTAGE1, ELMO3, SH3BP4, SLC44A1, CREB5, KLHL40, CALHM2, SMAGP, IRX4, SLC1A2, DCLK2, WFIKKN2, PRKCSH, PCCA

Column: 41398_2024_2896_MOESM5_ESM.xlsx-ACC-HUGOID
Genes (686): RAPGEF5, SLC6A19, LMO3, URGCP-MRPS24, NR2F1, TPRG1L, ACOT2, SPMAP1, TMEM51, TFAP2E, DDAH2, MOBP, YEATS2, MYO9B, DOCK10, SLC5A11, TIPE3, CMTM2, DBNDD1, URB1, SMURF1, E2F4, SHANK1, SFRP2, CD248, PGLYRP1, DYNLT4, ST18, KLHDC8A, SEC16A, WNT3, NEUROD1, LKAAEAR1, PCDHA5, MCF2L, PEG3, SHPK, PRDM13, ABCA2, VAX1, CHRNB4, ZNF682, DOLPP1, OTOF, FREY1, NCKAP1, SPNS2, NAP1L4, ARHGEF25, SMAD3, ANKRD11, FGF17, XNDC1N, CKM, RBM46, SSU72, PRR23E, FBRSL1, SOX10, SPON2, BCL11A, ANXA11, JAM3, RBPJL, GNMT, ARHGAP27, ZNF540, INTS3, CKLF-CMTM1, TMEM139, MAP4K4, RASL12, ERMN, SOX7, SPATA2, LHX2, FAM53B, CCDC93, PTK2, RCC1L, BTBD19, PIEZO1, PTPRS, TCIM, ATG16L1, GAB1, DPP9, PPP1R18, VOPP1, TLX1, CDT1, RTN4, FBF1, MKRN3, IGF2, AKAP10, NUMA1, TMEM91, MAG, TACC1, PRKCZ, OXSR1, STAB1, SIGLEC15, SH2D2A, CDC14B, FSCN1, NAV1, PPP2R2B, EHMT2, MTTP, DDX55, BOK, MMP14, BLCAP, SOX8, PAFAH1B3, AP3B2, DIP2B, HACL1, RASA3, MT1A, EPAS1, IGFBP5, CRIPTO, SLIRP, ATP6V0A1, TBX10, LXN, CTRB1, ENC1, CXCL12, MBL2, MECOM, ZNF597, CAMKK2, MEIS1, ATP8A1, ACSS1, NFASC, ZNF827, GABBR1, MICOS10-NBL1, KLHL32, PABPC3, ANKRD65, ZNF717, TMEM278, MICAL3, MAP7D1, AURKC, GJB2, ZBTB45, CALHM2, ADAMTS4, PINLYP, TRAPPC9, EML4, BAIAP2, FA2H, DRD4, CFAP65, CIMIP2C, SMAGP, DCLK2, GFUS, TOMM20L, ATOH8, WNK1, PPP1R16B, KCNG1, RHCG, RNF182, PRKCI, PRKCSH, ZNF365, HDAC4, ACTL6A, SLC12A8, CASZ1, POPDC3, RPRM, ZIC1, NPPC, TRIM31, RPL13A, TMEM190, TBX15, RAB34, HIVEP3, OPRL1, BIN1, PLSCR2, JPH2, SH3BP4, SPATA13, DPYSL2, LINC02210-CRHR1, AOPEP, NR2E1, PADI2, CRIP3, CTBP1, ALOX5, ADAMTS8, TPPP, LLGL1, DMGDH, DDR1, EDIL3, SLC35G2, PIP4K2A, SEMA6A, TSC2, GORASP2, MAN2A1, BRD9, GAREM2, DSCAML1, RIIAD1, EDC4, NEK11, ACTG1, DNAAF9, CD9, HOXC11, PAX6, PRDM14, LASP1, SFRP1, SEPTIN9, DXO, ELAPOR2, CREB5, EMX2, CARS1, H3C6, LDHC, CEBPZOS, FMN1, KLHL2, PACRG, SIM2, TACSTD2, GET1, S100A10, CX3CL1, ERBB3, RYBP, BTD, NRXN2, SRPRB, RAPGEFL1, KCTD1, NCOR2, LOXL3, GAS2, PAPLN, TTYH2, BRF1, SERPINB5, ATP11A, NKX2-4, GRIK4, PDZD7, PON3, ENOX1, PDZRN3, C21orf58, FCHSD2, CDH12, SLC4A8, RNF130, SPPL2B, BOP1, CACNA1H, CR2, GABRA5, ZC3H12D, CLEC2L, RBPJ, PLPP3, QKI, ADARB2, DCTN1, PHLDB1, IQSEC3, SPATS1, CNFN, ARHGAP23, JAG1, CLMN, PALM2AKAP2, VWDE, TBX5, CHRNA3, APP, LYRM2, ETS1, MAPK8IP1, GRHL2, TAPT1, TRIM2, KCNE1, ARRDC4, AKAP12, HIPK2, SLC22A23, BAG3, PCCA, PLEKHH1, CLCN2, DDX39B, BCAS1, LHX9, CHAD, PAX5, FASTKD4, LMX1B, TP53I3, ZC3H11A, OVCA2, CDH22, NODAL, CHST9, CHRNE, ZCCHC24, LTB4R, CACHD1, POLR2F, SOWAHB, MGRN1, VPS37A, SACK1A, DCHS1, TUBGCP2, JAKMIP1, FOXK1, WFIKKN2, MAJIN, PRKCH, NAA60, FEZ1, BPIFB1, LZTS2, SKAP1, KLK6, PPBP, LOX, PRH1, SLC13A3, SLC6A12, ABLIM1, BEND4, PRRC2A, ANK1, HAPLN1, SYNPO, EIF4E, CDC42BPB, CHSY1, CAPZB, NRN1L, OTX1, AGAP1, PRKD2, FAM228B, SBNO2, CYP24A1, LRRC2, TMTC4, TCF25, OTOP1, UBE4B, ITPKB, APBB1, FXYD1, CLCN6, EGFLAM, PRDM16, ELMO3, CRHR1, TMEFF2, CYB5R3, FBXL18, PANX2, DYNC1H1, PHLPP1, CA13, MAN2A2, DIP2C, SKI, NRG2, ESR1, INF2, CFAP100, OXT, CD14, DUSP10, NBL1, GPR68, TFEB, IL17RE, LMAN2, HUNK, LGALS1, TAFA5, NPAS3, KCNK6, TMEM176A, HHEX, PPIG, BRCA1, TNNT3, WNT3A, YPEL4, HSPA12B, ELL2, VWA1, ANK3, PCDHA6, RPL12, TREM1, ITPK1, FAM90A1, PCDHGA4, KIF25, ARSB, MTCL2, PTPRU, PHF19, SDC3, ZNRF3, NXN, COL9A3, PTCHD4, EMG1, DLX2, NFIX, PPFIBP2, INS-IGF2, SPTLC2, NPY4R, BCAR1, LTK, CTTNBP2, SYNGR1, C17orf107, SEPTIN7, SMPDL3A, FUT8, PIGG, TRIM26, RARG, ZNF219, SLC1A2, OPALIN, PARP14, CMTM1, PPM1D, PDXK, ZBED6, COX7C, ZNF407, SNX9, SCART1, ANAPC2, TCF7, ATAD2B, VCAN, HSF4, DHX38, DMTN, ALDH1A3, KIF13A, NSD2, VGLL3, HTRA4, EBF4, GRIA1, NRM, EEIG1, TMCC1, PDE7B, SIK3, CD81, TMEM232, SYNJ2, LMF1, HLA-G, LPP, GAK, INTS1, LRRTM2, PCDHA9, CCK, GNAO1, ENPEP, WDR90, PLAGL1, HSPA1L, SLC2A5, CD36, GOPC, EXOC3L4, PDE4D, MYO1C, PLK3, PACSIN2, LRPAP1, ALDH7A1, SEMA4D, HAGHL, TBR1, MOG, CEP72, PRDM15, RAD54B, PTK2B, ZNF668, AFG1L, RARS1, MATN4, SRSF10, BBX, DOT1L, IL17RC, ZNF264, WDR46, MAB21L1, TCF21, IRX4, PEG10, BHMT2, DHX34, CACNA2D4, MMP11, ZIC4, RNF220, RGMA, DENND4A, KLHL40, PRDM9, PDE8A, TRPC3, MROH6, BAG6, ELOVL2, CNTN2, NAV2, SLC9B1, AKR7L, FOXL1, BTNL2, CTAGE1, ACSF2, TUBB3, TACR2, HBQ1, FOXN4, ZNF486, LDLRAD4, TRERF1, HDAC11, PHB2, CFAP410, TUBB4A, WLS, YPEL2, EGR2, NHSL1, LMTK1, MYRF, BMP7, MVB12B, ZNF331, TOR4A, CTNNA1, CR1, SCHIP1, KCP, TP53INP2, PLEKHA2, AUTS2, EPHX3, RSF1, CLYBL, CFAP44, COL4A1, FRMD4B, CNOT7, SGCE, PCDHA4, MFAP4, FGFR2, DAB2IP, NUDT8, PACS2, FMNL2, ALKBH1, SMAD6, LTB4R2, PTF1A, PTCHD3, LRCH1, NOS1, SPON1, GNAS, SPATC1L, RREB1, SLC44A1, KDM3B, CLMB, ACP5, PRRT3, ZIM2, CNDP1, PSD3, FBXO2, GDF6, PRDM1, HDAC3, PLXNB1, KDM2B, SCAND3, GPR17, CAAP1, SLC9D1, COBL, PGAM2, HIP1R, NUDT12, PRSS21, GBE1, ARRDC2, SLAIN1, CORO2B, SLC27A3, RNPEP, BNC1, SHISA3, PITX1, TLN2, FANK1, UNC13D, SGPP2, CUX2, RPL23A, CCDC127, MAD2L2, SEZ6, PCDHA8, EEF2, TJAP1, DOK1, TNFRSF18, DLG1, NECTIN1, MINAR1, TIGD5, TAOK3, ARPC1B, ZMYM2, GNA12, DPH1, MINK1, AXIN2, PRR19, DRAXIN, CYP1A1, ZNF727, CIDEB, RXRG, RAPGEF6, NUP214, SATB1, TTC17, PLLP, RNH1, GPR35, NNAT, CRTC1, SLFN12, NTM, SCD5, CIT

Column: 41398_2024_2896_MOESM5_ESM.xlsx-ACC-ENSEMBLID
Genes (684): SLIRP, NAV2, RNF220, PSD3, CXCL12, BOK, TFAP2E, SH3BP4, SRPRB, LRRC2, PACRG, NFIX, EDIL3, SFRP1, URB1, CHRNA3, SKI, LASP1, DDX39B, TMEFF2, DDX55, DOLPP1, FOXK1, CLCN6, TBX15, PTPRS, HIPK2, AURKC, DOT1L, CALHM2, GPR17, MAJIN, MOBP, LMX1B, TTYH2, PGLYRP1, PCDHA5, INTS1, NECTIN1, SSU72, AFG1L, FOXN4, SCHIP1, MAN2A1, BPIFB1, FOXL1, CACHD1, NAV1, YPEL4, CEBPZOS, MINAR1, ANXA11, FAM228B, GFUS, RHCG, PRDM1, PAPLN, SCAND3, VGLL3, BNC1, CAPZB, MTTP, SPMAP1, AKAP12, GAB1, CLCN2, PDE8A, HSPA12B, EPAS1, NUDT8, COBL, TCF21, TCF7, OVCA2, FUT8, C17orf107, CCDC127, KDM3B, DIP2C, YEATS2, MMP11, EEIG1, AP3B2, ERBB3, FGFR2, TAFA5, TMEM51, SLC13A3, OTOF, LRCH1, NR2F1, FEZ1, ADARB2, EML4, SEC16A, SYNGR1, CFAP410, MTCL2, GAS2, OPRL1, SPNS2, ATG16L1, PLSCR2, TBX5, DCTN1, CHSY1, DPH1, BAG3, PPM1D, OPALIN, ATP6V0A1, FAM53B, KLK6, LHX9, SLC1A2, TUBGCP2, JAM3, MAPK8IP1, ACTL6A, FREY1, CDC42BPB, ATAD2B, RAD54B, PRKD2, NAA60, SLC12A8, CD81, RNF130, CNDP1, PHB2, SFRP2, GAREM2, KDM2B, SDC3, ZNF486, TUBB4A, INS-IGF2, DCLK2, MAP7D1, SHISA3, PALM2AKAP2, DYNLT4, BMP7, HOXC11, PRR19, ESR1, IRX4, FBXL18, DNAAF9, EDC4, MROH6, TOMM20L, HIVEP3, HSF4, MECOM, TBR1, DIP2B, HBQ1, PTK2, TTC17, HACL1, PTCHD3, TOR4A, DMTN, SIK3, GDF6, CEP72, PCDHA6, AXIN2, VWDE, EMX2, HSPA1L, KCNG1, TACSTD2, JAG1, ANK1, MVB12B, FSCN1, CLMB, CASZ1, BBX, CCDC93, RREB1, CREB5, TPPP, DSCAML1, PON3, CYP1A1, LYRM2, ELOVL2, SMAGP, LMAN2, SEPTIN9, CAMKK2, ACP5, ARHGAP27, SIGLEC15, TAOK3, SGPP2, PEG3, PCDHGA4, CACNA1H, PRSS21, TMEM278, MEIS1, SOWAHB, HLA-G, PRDM14, NFASC, SLC6A19, NRXN2, ZNF597, LMO3, GJB2, POLR2F, PLEKHH1, XNDC1N, MKRN3, SEMA6A, MBL2, WNK1, PDZRN3, CACNA2D4, SLFN12, MAN2A2, LMF1, CIDEB, KCTD1, CLEC2L, CR1, CIMIP2C, SPON2, TLN2, TMCC1, NODAL, ZNF717, VAX1, PCDHA9, RPL13A, PRDM9, DBNDD1, CNTN2, MT1A, EHMT2, CR2, DAB2IP, ACSF2, ZBED6, IGF2, PLLP, TCF25, IQSEC3, GNA12, CHRNB4, NUP214, PAX5, FCHSD2, HHEX, PDE7B, MATN4, BRF1, TRIM31, NR2E1, NPPC, ZNF668, CCK, LGALS1, MYO9B, PACSIN2, OTOP1, TMEM176A, HAGHL, PGAM2, MAG, SPATA13, TRIM2, ALDH1A3, HDAC3, SH2D2A, TMEM232, E2F4, SBNO2, PTCHD4, TJAP1, PEG10, AGAP1, LOX, DOCK10, LDLRAD4, FAM90A1, SIM2, ENOX1, KLHL2, BRCA1, DLG1, FMN1, SPATS1, INTS3, PHLDB1, FASTKD4, FXYD1, DRD4, ABLIM1, EMG1, PRR23E, DPP9, RASL12, CKLF-CMTM1, GAK, URGCP-MRPS24, CD9, EPHX3, CLMN, EBF4, SPATC1L, LZTS2, ZNF727, RSF1, SKAP1, RAB34, CD14, PCDHA8, SMURF1, VCAN, LLGL1, TRPC3, PPP2R2B, SNX9, DRAXIN, EEF2, UNC13D, RPL23A, TIGD5, ITPK1, PRKCH, TNFRSF18, CHRNE, SHPK, PDE4D, PRDM13, AOPEP, FBXO2, TSC2, IGFBP5, SLC4A8, TP53INP2, CKM, RBPJ, PRH1, TLX1, TIPE3, NKX2-4, SLC5A11, GNAS, KCP, PCDHA4, SLAIN1, MAD2L2, PRRT3, ZC3H12D, GABBR1, VOPP1, LKAAEAR1, BTNL2, TMEM139, NOS1, NEK11, MGRN1, CD248, ALDH7A1, GOPC, PINLYP, PDXK, LOXL3, RPL12, ZNRF3, NAP1L4, FGF17, RIIAD1, RTN4, TMEM91, RNF182, GRIA1, PPP1R18, DDR1, LXN, FRMD4B, SPTLC2, TACC1, BTBD19, OXT, NRM, CA13, SMAD6, ARPC1B, ARRDC4, HUNK, IL17RE, GPR68, NPAS3, NCOR2, PTPRU, AKAP10, ARRDC2, SPON1, GNAO1, ARSB, CORO2B, MICAL3, ATP8A1, KLHL32, FMNL2, CFAP100, PPP1R16B, BEND4, KLHL40, ZNF331, DOK1, SMAD3, RASA3, MAP4K4, LPP, RAPGEF5, TAPT1, ELMO3, DHX38, C21orf58, TRERF1, ENPEP, PDZD7, SLC35G2, CLYBL, GORASP2, RPRM, CRIP3, PCCA, COL9A3, CD36, GPR35, ALKBH1, SEMA4D, BCL11A, CNOT7, CHAD, BRD9, TMEM190, TCIM, BIN1, SEZ6, NCKAP1, TNNT3, GRHL2, IL17RC, PARP14, DXO, COL4A1, VPS37A, EGFLAM, LRPAP1, ZBTB45, ACTG1, CARS1, PLEKHA2, WLS, DLX2, DHX34, ZCCHC24, ZIM2, CTRB1, ADAMTS8, JPH2, POPDC3, SYNJ2, PRDM15, BAG6, SYNPO, ANKRD11, NSD2, CTTNBP2, CIT, ZC3H11A, RNH1, PPFIBP2, ANAPC2, CDH22, CFAP65, MAB21L1, ZNF540, LTB4R2, ACOT2, PRRC2A, PIEZO1, ELL2, CTAGE1, TUBB3, CNFN, WNT3, RBPJL, SACK1A, DPYSL2, KCNK6, PRKCI, YPEL2, PRDM16, APBB1, SCD5, PAX6, DCHS1, SLC9D1, ANK3, PTK2B, ZNF827, MYO1C, DUSP10, SRSF10, CYP24A1, ACSS1, INF2, JAKMIP1, RNPEP, RARG, EGR2, CDC14B, CMTM2, RYBP, HTRA4, UBE4B, APP, PRKCZ, AUTS2, SLC27A3, TBX10, LTK, VWA1, OXSR1, WNT3A, PAFAH1B3, KLHDC8A, FBF1, LDHC, DMGDH, NPY4R, QKI, FA2H, MFAP4, TFEB, ADAMTS4, WFIKKN2, CDH12, PLK3, TPRG1L, GNMT, LTB4R, PITX1, NUDT12, COX7C, NUMA1, LRRTM2, TACR2, RCC1L, DDAH2, CMTM1, SLC9B1, GBE1, KIF13A, LINC02210-CRHR1, OTX1, SOX7, ITPKB, CAAP1, BTD, PPIG, ZIC4, CRHR1, HDAC11, DYNC1H1, SCART1, ZNF365, SMPDL3A, SLC22A23, MCF2L, LMTK1, NRG2, FBRSL1, ZMYM2, WDR90, SGCE, CRTC1, SPPL2B, MOG, CUX2, RAPGEFL1, ATP11A, SATB1, CTBP1, TRIM26, ALOX5, MINK1, MMP14, PPBP, SHANK1, ZNF219, EXOC3L4, PLAGL1, ZNF407, PANX2, CHST9, PTF1A, CYB5R3, HIP1R, BCAR1, SLC44A1, CX3CL1, RAPGEF6, RGMA, BAIAP2, NXN, ARHGEF25, FANK1, ENC1, RXRG, EIF4E, ATOH8, PIP4K2A, GET1, ERMN, WDR46, ETS1, SOX8, RARS1, NEUROD1, BLCAP, ARHGAP23, ZIC1, CRIPTO, ST18, CDT1, NTM, SPATA2, NHSL1, DENND4A, MYRF, HDAC4, AKR7L, ABCA2, PACS2, SEPTIN7, NRN1L, PADI2, GABRA5, ZNF264, HAPLN1, RBM46, ZNF682, BOP1, KIF25, LHX2, S100A10, CTNNA1, CFAP44, TREM1, PRKCSH, SLC2A5, SERPINB5, ELAPOR2, PLPP3, BHMT2, BCAS1, H3C6, NNAT, PABPC3, STAB1, ANKRD65, TP53I3, GRIK4, TRAPPC9, TMTC4, PHLPP1, SOX10, PHF19, PIGG, KCNE1, SLC6A12, PLXNB1

Column: 41398_2024_2896_MOESM5_ESM.xlsx-Caudate-Feature
Genes (314): SH3PXD2A, BIN1, RAI14, PPFIBP2, PKP4, ING5, TNFRSF1A, CACNA1C, BHMT2, PHLPP1, TBX2, DMRTA2, CRYZ, KCTD2, GALNT3, GATA3, CAMK2B, CTSZ, KRTAP12-2, PHLDB1, HFM1, RRBP1, SLC17A6, PCDHGA1, CACNA1H, DNAJB13, WWC1, PDE10A, PCDHGA5, MPP7, CERS6, GATA4, PCDHGA8, MTSS1, MGLL, DMGDH, LMTK3, SLIT3, CFAP90, ACSF2, UBE4B, ITGB2, ALDH2, PCDHGB2, EXOC3L4, GLYCTK, NIN, CHD7, CDNF, MBP, RGS12, HOXA4, VAC14, PRDM9, ERMN, FRMD4B, WWP2, MN1, MCCC1, DGKZ, PSMA8, SDK2, SLC6A5, C17orf107, S100A13, PCDHGB4, LHX2, NCOR2, ACAP3, NFASC, FOXL2, FOXL2NB, INPP5A, LHX3, CALCB, S100A1, RNASET2, MAP4K4, NBEA, SMOC1, SH3BP2, PMEPA1, TJP2, CD4, NR2F1, TCF4, CCDC88C, ZFHX3, RAPGEF1, CSDC2, IFT140, TJAP1, BCAR1, GRAMD4, ATXN7L1, PCDHGA2, EML1, RNASE1, PGAM2, CCRL2, FCHSD1, CORO1C, PRRC2A, DES, APLP2, VAX1, CDC25B, ELAPOR2, ECE1, LVRN, SMARCD3, MACROD1, RASSF4, BRAT1, CREB5, LHFPL5, TCF12, DDR1, PAX6, COL4A2, SESN3, DST, ADAMTS10, CNDP1, ISLR2, GPR75, KLHL27, DPP6, ZCCHC24, MAP2K5, BBX, RYBP, TBX15, PRDM16, LTF, ACTN1, KRTCAP3, BCL11A, LRMDA, MAPT, JAM3, PLXNA2, RECQL5, GRIK3, APBB2, AAK1, TBX5, C1orf159, SP9, C10orf105, PCDHGB3, RBFOX1, UNC13C, AURKC, LMNA, PPT2, COL11A2, H2BC18, DOK3, BCAS1, WNT5A, SYNE1, NDUFS2, FMNL2, SATB1, PTPN7, RARA, LGALS1, PDE2A, MEIS2, DEF8, ASAP2, TBR1, PTK2, BCL11B, CACNA1A, IL17REL, PTPN6, TMCC1, ERBB3, ZIC1, RNF220, PTPN3, SEPTIN5, AGAP1, VPS35L, NR2E1, DUSP10, FRYL, CPVL, ITPR1, LIMD1, NUDT12, CX3CR1, PTPRN2, YPEL5, KCNU1, PCDHGA4, GPR17, CRACDL, SKOR1, DAB2IP, PTPN5, SLC16A3, RXRA, TMEM204, OTOP1, BHMT, EPHA4, ATP2B2, PFKFB3, HOXB2, PAX1, ICAM5, RGS9, FAM171A2, NEDD4L, EVX1, SLC38A10, MGAT3, PRRT1, DAXX, CNTN2, P4HB, DDAH2, CPE, IRX1, ARC, BCAR3, DPYD, CAMTA1, PCDHGB1, SPEG, RAB30, CRACR2A, RGR, MYSM1, PRSS8, MEIS1, MGAT5B, ST18, GPC1, CAPN1, HIPK2, LMTK1, LCP2, GNMT, APOA1, NFATC2, MTCL2, DNMT3A, RNF135, PPP6R2, NFIX, ADGRD2, PXMP4, ERMAP, GFI1, MOV10L1, SH3D19, FMN1, TTC23, BARX2, IRF7, GALNT9, OPALIN, MYO19, ACSS1, KMT2A, PHACTR3, FAM107B, MAFK, ADAMTS4, FOLH1, RASGRP2, DOCK9, SLC12A7, DAW1, LOX, STXBP4, DIP2B, MYRF, SEMA4D, PRDM8, PCDHGA3, CA9, GAB1, ZIC4, RUNDC3A, MTERF1, IBA57, NAV1, SEC14L1, DTX1, BSN, SYNJ2, AIRE, PCOLCE, LRPAP1, PIP4K2A, POLR2F, BTBD6, HLX, EPN2, BAIAP2, ADORA2A, SCD5, PSD3, NCAN, PCSK9, RBPJ, CELF2, FOXP2, SLA

Column: 41398_2024_2896_MOESM5_ESM.xlsx-Caudate-HUGOID
Genes (380): TJAP1, MN1, PIP4K2A, OTOP1, DAW1, RAPGEF1, DAXX, BIN1, RGS12, PLEC, AHNAK, ZNF562, RBFOX1, CHLSN, WWC1, SLC16A3, MYRF, RRBP1, PCDHGA8, CHAF1B, PRRC2A, RASGRP2, CA9, EPHA4, AAK1, WNT1, HIPK2, PSD3, CACNA1C, SCART1, COL4A2, BBX, ACSS1, LTBP4, ERMAP, GRK6, PXMP4, LHX2, HOXB2, CAPN1, LRPAP1, DPP6, IGF2, RUNDC3A, CCDC88C, GLYCTK, MTERF1, NFIX, FRMD4B, TBX20, EPS8, CLIC1, HOXA3, TMEM235, BRAT1, BCAR3, PCDHGA6, MACROD1, C10orf105, AIRE, ADORA2A, TBC1D16, H2BC18, KMT2A, PFKFB3, WNT5A, RXRA, LVRN, PTPN7, VAX1, CNTN2, PCDHGB4, FOLH1, PPT2, PTPRN2, TBX5, APOA1, PCDHGA1, JAM3, NDUFS2, SMARCD3, MEIS1, IBA57, DNMT3A, SOX10, DMRTA2, DUSP10, GALNT3, SLC38A10, CAMTA1, OLIG2, PGAM2, CRACDL, RNF220, PAX1, PKP4, MGAT5B, DTX1, YPEL5, ASAP2, KRTCAP3, CREB5, SRPRB, MAB21L1, PDE10A, KCTD11, BARX2, C1orf159, PPP1R1B, PFN2, SKOR1, KCNA1, NFATC2, CD4, MAFK, ADAMTS10, PCDHGA4, BSN, MYSM1, ALOX15, PTK2, SDK2, RNF135, SCD5, MAST3, CHAD, ST18, ALDH2, ACTN1, TNFRSF1A, PCDHGB1, PTPN5, CATSPERQ, MTSS1, ZCCHC24, HFM1, NUDT12, PPP6R2, DPYD, SATB1, LIMD1, HOXA4, COL11A2, BCAR1, CRACR2A, PHACTR3, SPATA24, ZFHX3, CRYZ, CACNA1A, GATA4, MAP2K5, NEDD4L, PCDHGA2, TBX2, CDC25B, KCNU1, IFT140, FCHSD1, GPER1, PHLPP1, LRMDA, CPE, EXOC3L4, B4GALNT1, PCDHGB3, RARA, RECQL5, TCF12, TJP2, ERBB3, PRDM16, DGKZ, STARD3, LHFPL5, VPS35L, PRDM8, MTCL2, P4HB, TAPBP, NCOR2, PMEPA1, TOR4A, LMTK3, MBL2, STXBP4, CHD7, LDHA, MMD2, ING5, NBEA, RNPS1, RIN2, NIN, CEBPZOS, TBR1, LMTK1, DNAJB13, NR2E1, C17orf107, COL18A1, ATXN7L1, ZIC4, MGLL, PCDHGB2, ICAM5, APLP2, DMRT3, PCDHGA5, POLR2F, PPFIBP2, MYO19, LOX, NCAN, NEK9, MORC3, ISLR2, APBB2, MOV10L1, MAP4K4, BAIAP2, PTPN3, GPR17, EVX1, LCP2, GRAMD4, SMOC1, SEPSECS, MZB1, HLX, CACNA1H, EPN2, PTPN6, EML1, NAV1, DST, MCCC1, CFAP90, SESN3, ZIC1, RAB30, ARC, ACAP3, GPR75-ASB3, ADGRD1, BCL11B, S100A13, DDR1, LRRC28, DMGDH, FOXL2, MGAT3, PSMA8, NFASC, UNC13C, TRIP6, LGALS1, INPP5A, BHMT, CHN1, PAX6, CX3CR1, ERMN, PCOLCE, PRSS8, TMEM204, FAM107B, IRF7, DAB2IP, SEPTIN5, BCAS1, SOX11, DNAJC14, SH3D19, WWP2, CAMK2B, PCSK9, ATP2B4, SYNE1, LTF, ADGRD2, ELAPOR2, AGAP1, TP73, DOK3, ECI1, BTBD6, ITGB2, RNASE1, PROB1, GATA3, DES, GPC1, MAPT, CNDP1, NOX5, GPR75, CTSZ, CCDC40, FMNL2, AURKB, ENTPD3, FRYL, KCTD2, RBPJ, DDAH2, GFI1, CCRL2, CSDC2, S100A1, FMN1, SPEG, DOCK9, CERS6, TMCC1, CALCB, NR2F1, GNMT, PDE2A, KLHL27, MEIS2, SLC17A6, SLC12A7, OPALIN, LHX3, SEC14L1, SP9, TCF7L2, DIP2B, EMX2, SLC6A2, PRDM9, PLXNA2, GRIK3, ADAMTS4, RGR, CORO1C, ACSF2, ACAP1, ITPR1, NFIB, TTC23, LBX1, IRX3, FOXP2, BCL11A, PCDHGA7, VAC14, PHLDB1, LMNA, RYBP, PCDHGA3, SLIT3, PRRT1, GAB1, FAM171A2, GALNT9, CDNF, UBE4B, SEMA4D, CPVL, FOXL2NB, ECE1, TBX15, IL17REL, SH3PXD2A, ZBTB22, CELF2, AURKC, SH3BP2, BHMT2, PACS2, RAI14, INS-IGF2, RNASET2, KRTAP12-2, SLC12A9, RGS9, SYNJ2, DEF8

Column: 41398_2024_2896_MOESM5_ESM.xlsx-Caudate-ENSEMBLID
Genes (379): EPS8, ACSF2, PIP4K2A, MGLL, GFI1, FMN1, PPT2, TJAP1, MTERF1, FOXL2, DGKZ, BCAR3, CRYZ, PFN2, H2BC18, MAPT, BCAR1, RNF135, RNASET2, TOR4A, GRIK3, CAMTA1, ERMN, RGR, SOX10, CRACR2A, PLXNA2, LMTK1, STARD3, CREB5, GPER1, ST18, ERMAP, SP9, MMD2, PCDHGA6, RECQL5, DOCK9, KMT2A, MAP4K4, SLC12A7, ATXN7L1, ARC, RAPGEF1, GALNT3, AGAP1, PCDHGB1, PKP4, INPP5A, APBB2, GALNT9, LRRC28, CRACDL, SEMA4D, ZCCHC24, PCDHGA4, JAM3, ACAP3, ATP2B4, MGAT5B, DMRT3, SLC38A10, ALOX15, LIMD1, GATA4, GPR75, PAX1, CSDC2, POLR2F, EPN2, DOK3, RNPS1, CACNA1H, EVX1, COL18A1, BRAT1, S100A13, NFIB, PDE10A, LHX3, TMEM235, ICAM5, LCP2, PSMA8, PCDHGB2, UNC13C, IRF7, PDE2A, EPHA4, MTSS1, AAK1, FRMD4B, CCDC88C, NR2E1, MZB1, WNT5A, TBX5, TNFRSF1A, ERBB3, MTCL2, CFAP90, RBPJ, GPC1, PCDHGB3, KRTAP12-2, DUSP10, APLP2, BCL11A, LHFPL5, PHLDB1, CX3CR1, RRBP1, MEIS2, DDR1, PTPN3, CERS6, LRPAP1, NFATC2, TAPBP, TMEM204, NCOR2, PCSK9, ZIC4, NEK9, APOA1, TBX20, MAST3, FAM107B, PROB1, LDHA, PTPRN2, ELAPOR2, ITGB2, GATA3, PGAM2, PCDHGA1, KLHL27, RGS9, HFM1, MEIS1, NCAN, FMNL2, MAFK, CDC25B, RNF220, RYBP, DAB2IP, PXMP4, TJP2, SCART1, CA9, SEPTIN5, ISLR2, CPVL, PTPN5, SEPSECS, GRAMD4, PCDHGB4, SLC12A9, HOXA3, ACAP1, SOX11, PRRT1, SCD5, FRYL, PRDM8, IGF2, TBX15, NFASC, PCDHGA2, LMTK3, DDAH2, CHAF1B, PFKFB3, TCF7L2, CLIC1, SLIT3, LGALS1, TBX2, DNAJC14, ADAMTS4, CHAD, DMRTA2, TCF12, DMGDH, S100A1, CHN1, BAIAP2, ADAMTS10, LTF, NAV1, KCTD2, NIN, BIN1, GNMT, SPATA24, MGAT3, CHD7, COL4A2, PAX6, DIP2B, ZNF562, SESN3, RAI14, CD4, IFT140, RBFOX1, MYRF, WWP2, SH3PXD2A, PACS2, SMOC1, PCDHGA7, PMEPA1, ASAP2, STXBP4, COL11A2, RASGRP2, VAX1, KCNA1, PTPN7, KCTD11, SKOR1, FOLH1, MAP2K5, EMX2, VAC14, VPS35L, DNAJB13, RARA, PHACTR3, GPR17, RGS12, ZBTB22, NUDT12, IRX3, TRIP6, TMCC1, SLC6A2, CORO1C, FOXP2, B4GALNT1, AURKC, ADGRD1, FAM171A2, SRPRB, HOXA4, DPYD, SH3D19, NBEA, SLC17A6, CDNF, HIPK2, SMARCD3, C10orf105, SYNJ2, MN1, PCDHGA3, PCDHGA8, ADGRD2, ZIC1, CNTN2, DEF8, ENTPD3, LRMDA, AIRE, NOX5, DAW1, PRRC2A, DAXX, DES, PPP6R2, IL17REL, EML1, LTBP4, BHMT2, MACROD1, CHLSN, LVRN, YPEL5, OPALIN, GLYCTK, CTSZ, PPFIBP2, MOV10L1, SPEG, ING5, OTOP1, SATB1, FOXL2NB, OLIG2, TBC1D16, FCHSD1, BSN, SLC16A3, SH3BP2, NDUFS2, EXOC3L4, TTC23, KRTCAP3, MYO19, PTPN6, MCCC1, ECI1, PPP1R1B, KCNU1, PCDHGA5, HLX, BARX2, LBX1, RNASE1, IBA57, PCOLCE, TP73, PSD3, CACNA1C, NFIX, CATSPERQ, SDK2, RUNDC3A, PRDM9, CALCB, RAB30, WWC1, TBR1, WNT1, PRDM16, NR2F1, BHMT, ACTN1, C1orf159, LMNA, UBE4B, RXRA, RIN2, PLEC, ZFHX3, ECE1, GRK6, CCDC40, CELF2, DST, CPE, PTK2, AHNAK, BBX, LOX, DPP6, PHLPP1, MAB21L1, CNDP1, MYSM1, CAMK2B, NEDD4L, ITPR1, BCAS1, GAB1, ADORA2A, DNMT3A, HOXB2, INS-IGF2, CCRL2, BTBD6, ACSS1, P4HB, CEBPZOS, LHX2, DTX1, PRSS8, MORC3, BCL11B, C17orf107, CAPN1, SYNE1, MBL2, CACNA1A, ALDH2, SEC14L1, AURKB
